Paper: PMC9340159
Source: Rummagene, which extracts columns of genes from supplementary tables. Genes are given as human symbols even where the study used another organism, and not in the table's order.

Column: fphys-13-945740.nxml--Gene
Caption: (https://www.ncbi.nlm.nih.gov/tools/primer-blast/). The specificity of primers was validated by PCR product sequencing and previously published (**Table 3**)  Nucleotide sequences of the primers used for real-time qPCRGAPDHACTBNFKB1RUNX2PPARGFASNFABP4BGLAPSOD1CATAKR7A2HMOX1GPX1
Genes (13): ACTB, AKR7A2, BGLAP, CAT, FABP4, FASN, GAPDH, GPX1, HMOX1, NFKB1, PPARG, RUNX2, SOD1
